Paper: PMC9975711
Gene lists read by software from the paper's tables and supplementary files (Rummagene). Names were converted to human gene symbols, whatever the organism studied; row order is not kept.

Column: DataSheet_2.docx-2-Unnamed_0
Caption: CIBERSORTx to calculate immune cell fractions for all the involved patient samples (36) ( **Supplementary Table 1**)  Click here for additional data file
Genes (213): ADAM12, ADAMDEC1, ADAMTS18, ADIPOQ, ADM2, ADTRP, AIM2, AKT3, ALOX15B, AMPD1, ANGPTL6, ANO3, ANO9, ASTL, BANK1, BATF, BCL2A1, BCL2L14, BLK, BOLA2B, BTLA, C11orf96, CACNA1I, CAMK4, CARD11, CARMIL2, CCL19, CCL8, CCR4, CCR5, CCR6, CD19, CD1B, CD22, CD24, CD27, CD3G, CD48, CD5, CD7, CD79A, CD8A, CD8B, CD96, CDH1, CILP2, CLEC17A, CLNK, CNR2, COXFA4L3, CRTAM, CSF3, CST7, CTLA4, CWC25, CXCL10, CXCL11, CXCL8, CXCR2, CXCR3, CXCR5, CYP27B1, DCANP1, DCSTAMP, DEFB132, DENND1C, DKK4, DMP1, DNAJC5B, DPEP1, DRD1, DTHD1, EGR4, ELAPOR1, EN2, EPHA1, ETV7, FASLG, FCHO1, FCRL1, FCRL2, FCRL3, FCRL5, FCRLA, FNDC7, FOSL1, FOXP3, FSCN3, GAD1, GADD45B, GBP5, GDF3, GLDC, GPR171, GRAMD2A, GZMK, HCAR2, HCAR3, HES2, HOXD9, IDO2, IGFBP2, IGLL5, IGLON5, IL21R, IL2RB, IL2RG, IL4I1, IL6, IL7R, IRF4, ISL2, ISM2, ITGAX, ITK, JAK3, JAKMIP1, JCHAIN, JSRP1, KCNA3, KCNN4, KLHDC7B, KLHL6, KLRC2, KMO, LAMP3, LARGE2, LAX1, LGALS2, LGR5, LHFPL4, LIPG, LRAT, LRG1, LY9, MLNR, MMP9, MS4A1, MYC, MYO1G, MZB1, NELL2, NUGGC, OLFML2B, OLR1, OSM, P2RY10, P4HA3, PAX5, PDE6G, PIEZO2, PLA2G7, PLK5, PNOC, POU2AF1, PRKCG, PRND, PRSS50, PTGS2, PTPN7, PTPRN, RAB3B, RASAL3, RASGRF1, RASSF6, RGS16, RHOH, RND1, RTKN2, SDC1, SELE, SFN, SFRP2, SH2D1A, SIRPG, SIT1, SKAP1, SLAMF7, SLC12A3, SLC27A2, SLC6A7, SOCS3, SPIB, STAP1, STEAP1, TAC1, TBC1D21, TC2N, TEX35, TIGIT, TLR10, TMC8, TMEM156, TMEM278, TNC, TNFAIP3, TNFRSF13B, TNFRSF17, TNFRSF18, TNFRSF9, TNFSF15, TNFSF18, TRAT1, UBASH3A, VDR, VPREB3, VSIG1, WNT10A, XCL2, ZBED2, ZBTB32, ZNF80, ZNF831

Column: DataSheet_2.docx-3-Unnamed_0
Caption: CIBERSORTx to calculate immune cell fractions for all the involved patient samples (36) ( **Supplementary Table 1**)  Click here for additional data file
Genes (148): ACVR1C, ADAM12, ADAMTS2, AEBP1, AFF2, AIRE, ANGPTL5, ANO3, ASPN, ATP1B4, BDKRB2, BGN, C3orf80, C8orf34, CA12, CA3, CALCA, CCDC80, CCL19, CCN2, CCNO, CDC50B, CDH11, CFH, CHRDL1, CHRNE, CHST6, CILP2, COL10A1, COL11A1, COL14A1, COL1A1, COL1A2, COL22A1, COL3A1, COMP, CP, CPXM2, CRABP2, CRACD, CRISPLD1, CST2, CTHRC1, CTSK, CYP1B1, DHRS9, DPEP1, DRD1, EFEMP1, ESM1, F2RL2, FAP, FBLN7, FMOD, FRZB, GALNT5, GDF10, GDF6, GDNF, GLIS1, GPC6, GRIA3, HEPACAM, HTR2A, HTR2B, ID4, IGFN1, IL11, ITGBL1, KCNK17, KCNMA1, KCNN1, KCNQ5, KCNS1, KRT17, LAMP5, LOX, LTBP2, LUZP2, LYPD1, MDFI, MFAP2, MGP, MMP1, MSTN, MXRA5, MYF6, MYL1, NGFR, NPY1R, NR2F1, NRG1, OGN, P2RX1, P4HA3, PCDH10, PCK1, PENK, PIEZO2, PLIN1, PLPP4, PODNL1, POSTN, PPP2R2B, PRND, PRRX2, PRSS35, PRUNE2, PTGFR, PTPRN, RASEF, RGS4, RIMS4, RSPO2, RSPO3, RUNX1, SAMD11, SCG2, SCRG1, SCUBE2, SERPINE2, SEZ6L, SFRP2, SFRP4, SHISA2, SIX1, SLC7A4, SLITRK4, SNAP25, SPON1, STAC2, STEAP1, SULF1, SYNPR, SYT12, TACR1, TAF7L, THBS4, THY1, TMEM114, TMEM119, TMEM130, TMEM200A, TNMD, UCMA, VCAN, XG, ZNF365

Column: DataSheet_2.docx-4-Unnamed_0
Caption: CIBERSORTx to calculate immune cell fractions for all the involved patient samples (36) ( **Supplementary Table 1**)  Click here for additional data file
Genes (45): CNBP, CTBP1, ELF4, FOSB, FOSL1, FOSL2, FOXC1, FOXF2, GTF2I, HDAC4, HOXB6, IRF1, IRF2BP2, IRF9, JUNB, KLF8, MAML2, MEF2B, MNT, NCOA2, NFAT5, NFKBIB, NRIP2, PAWR, PBX3, PML, POU2F1, REXO1, RXRB, RYBP, SMAD4, SMAD7, SMARCE1, SNAI1, SOX4, SP1, SUB1, TAF5L, TAF6L, TCF3, TRANK1, TRIP4, ZBTB7A, ZEB1, ZEB2

Column: DataSheet_2.docx-5-Gene
Caption: CIBERSORTx to calculate immune cell fractions for all the involved patient samples (36) ( **Supplementary Table 1**)  Click here for additional data file
Genes (30): ADAMTS5, AMY1B, ANGPTL3, CANT1, CST6, DKK4, DUOX2, F11, FAH, H4C4, IDI2, IGF2BP1, IGFBP3, IL13, KLK12, LIMD1, LRP8, MADCAM1, MEP1B, MYBPH, PLXNC1, RLN2, RPS17, SLITRK3, ST6GAL2, TNFRSF17, TNFRSF9, VEGFD, VSIG4, VTCN1
